Paper: PMC4206838 (part 3 of 3)
Source: Rummagene, which extracts columns of genes from supplementary tables. Genes are given as human symbols even where the study used another organism, and not in the table's order.

Column: ncomms6283-s2.xlsx-DC_modules_GSEA_Geneset-M38_2
Caption: Supplementary Data 1 [Gene Set Modules]Supplementary Data 1
Genes (126): OSBP, HNRNPA2B1, UBE2D3, CYTH4, PIEZO1, EEF2, ANKHD1, KIF1B, SNRPB2, SAFB2, UBE2V2, WASF2, ENY2, SEC16A, NCOA4, RBM10, MYH9, IFFO1, HSPA9, ZRSR2, SRPRA, MSN, NOL7, SDF2L1, KDM1A, MAP3K7, FLII, TAX1BP1, STT3A, ELMO1, PPP1R11, NUMB, JARID2, RBM5, GAPVD1, STX16, ZNF263, ZYX, DICER1, SSR2, TM2D3, LAMP2, PCID2, DDX18, KHNYN, EIF2A, SPG7, POLR1H, KBTBD2, MED30, TRAPPC12, AP3B1, MOB3C, TM9SF4, EIF2B5, CNIH1, SFT2D1, ASCC1, GOLGA3, ANPEP, INSIG1, RARS1, SRRM2, CHKB, STAMBP, FBXL5, ASAP1, SRSF5, SNRNP70, CGGBP1, EMC7, GMPR2, SF3B1, AHCYL1, PARP4, SUPT16H, EIF3D, NONO, TNPO2, ZNF277, HDHD5, MRPS31, DHX32, UGP2, ZC3H3, CPNE1, GLRX, RBM22, NECAP1, ZNF207, PPP4C, MMS19, FUBP3, PKM, TAF15, RPN1, TIAL1, WASHC1, MMADHC, TMED5, STX6, EMC6, TMEM43, IGF2R, GCN1, BTG2, LRSAM1, ZNF274, TRIM44, ITGB1, OSCAR, PTPN12, CCNG1, CCT8, SPCS2, SRP68, TGIF1, ACP1, SDHAF2, HILPDA, RBM23, RRAGA, OGT, COPA, DDX47, DBT

Column: ncomms6283-s2.xlsx-DC_modules_GSEA_Geneset-M38_3
Caption: Supplementary Data 1 [Gene Set Modules]Supplementary Data 1
Genes (55): PURB, GLTP, MAGED1, EIF2B2, DKC1, P2RY8, TRIP6, GART, FOXJ3, RNF121, KIAA0513, TTC31, ARIH2, TCF12, CHD9, RASSF1, ZNF593, MAPK1, PREP, SC5D, EXOSC7, NSDHL, MED4, RRP8, RNFT1, MAP3K2, ICAM3, MED16, KEAP1, RSBN1, KLF11, C6orf136, ZBTB46, PTPN11, HAUS4, GOT1, MCM7, ACTG1, UNC45A, OSGIN1, PPP4R1, TBC1D22A, SON, SAP130, EML4, CHD8, TRAK2, GBA1, ARRB1, C6orf47, BCL2L12, SUSD1, RASAL3, CREBRF, KANSL1

Column: ncomms6283-s2.xlsx-DC_modules_GSEA_Geneset-M38_4
Caption: Supplementary Data 1 [Gene Set Modules]Supplementary Data 1
Genes (49): ZBTB22, IMPDH1, RPA3, EDF1, MRPL41, TAF10, AKT1, AMY1C, RPS27L, TMEM179B, GMFB, FRG1, NDUFAF3, PQBP1, OCIAD1, UBE2A, SPAG7, ATP6V0E1, DNAJB1, COPS4, NME3, PDCD2, PSMC1, PFDN1, MRPL21, PTGES2, SLC25A3, DESI2, HTATIP2, MLF2, PYCR2, GTF2H5, CSNK1G2, ECH1, UCKL1, HNRNPA0, ARRB2, ARPC4, WASHC3, H2AJ, MRPL43, CD46, DGUOK, NMRAL1, JOSD1, CUEDC2, CMAS, NR1H2, SDHB

Column: ncomms6283-s2.xlsx-DC_modules_GSEA_Geneset-M38_5
Caption: Supplementary Data 1 [Gene Set Modules]Supplementary Data 1
Genes (38): DAZAP2, ACTR2, MRPL11, SNAP23, ZMAT5, YIF1A, ENTREP3, TMEM134, EIF2S3, SPCS1, SNX3, ATP5PF, SUMF2, ETFB, SNF8, ANKRD9, ATRAID, IFT25, MRPL53, SYPL1, HSD17B12, ARL6IP4, ITPA, FIBP, VPS28, MRPL20, REX1BD, WBP2, C19orf53, JMJD8, PCBP2, PIGP, CEP20, PA2G4, MDH2, HEBP2, TPK1, COX5B

Column: ncomms6283-s2.xlsx-DC_modules_GSEA_Geneset-M38_6
Caption: Supplementary Data 1 [Gene Set Modules]Supplementary Data 1
Genes (31): RPL9, ZNF362, DYRK2, PHB2, EMP3, COQ8A, SNURF, COPE, LRCH4, GCHFR, NCCRP1, IGBP1, SH3PXD2A, DNAJC4, SSBP2, CAPZA2, MRPL36, GPR108, TMEM126A, MTO1, MRPL11, RPS21, RPS9, DGCR6L, ENTPD6, SERP1, ZMAT3, TMEM175, SESN1, OPN3, FIG4

Column: ncomms6283-s2.xlsx-DC_modules_GSEA_Geneset-M38_8
Caption: Supplementary Data 1 [Gene Set Modules]Supplementary Data 1
Genes (24): LYN, SLC7A1, CPD, BAZ1A, TPRA1, NFE2L3, IRF8, HAMP, ATP2C1, BCOR, ZHX2, UGCG, HNRNPM, BMF, TP53BP2, HNRNPC, NEFH, BCL2L11, WDR1, BCL2L1, VAV1, CPNE8, RAD21, APOBR

Column: ncomms6283-s2.xlsx-DC_modules_GSEA_Geneset-M38_9
Caption: Supplementary Data 1 [Gene Set Modules]Supplementary Data 1
Genes (23): CD53, ZNF318, TMBIM1, AK2, WDFY2, MSMO1, SLC2A14, NPC1, BLCAP, CRBN, SERTAD2, RUNX1, TNS1, SPP1, MXD1, RIOK3, GANAB, TLR6, METRNL, NGLY1, BCAR3, PJA2, FLNB

Column: ncomms6283-s2.xlsx-DC_modules_GSEA_Geneset-M38_10
Caption: Supplementary Data 1 [Gene Set Modules]Supplementary Data 1
Genes (15): PABPN1, SLCO3A1, NUP62, SERPINB6, PEDS1, PTAFR, COX17, ITPRIP, KIAA1191, ATP13A1, FCGR2A, UNC119, NKIRAS2, GSTO1, PEDS1-UBE2V1

Column: ncomms6283-s2.xlsx-DC_modules_GSEA_Geneset-M38_11
Caption: Supplementary Data 1 [Gene Set Modules]Supplementary Data 1
Genes (23): HSH2D, SERPING1, DRAP1, SCO2, UBA7, MICB, ZBP1, CYSTM1, TTF2, LGALS9, GMPR, RUBCN, NR4A3, RABAC1, LGALS2, MYD88, TNK2, PSMB8, DTX3L, RNF114, KLF6, AIDA, TRIM5

Column: ncomms6283-s2.xlsx-DC_modules_GSEA_Geneset-M38_12
Caption: Supplementary Data 1 [Gene Set Modules]Supplementary Data 1
Genes (21): ATP2A2, MANF, RGS2, NPTN, HLX, IWS1, TUG1, HSP90B1, GTF2B, BTAF1, VAC14, DNAJB9, SFR1, PIK3AP1, UFM1, NEMP1, ORAI1, ELK1, ABCG1, PSMA4, DNAJB11

Column: ncomms6283-s2.xlsx-DC_modules_GSEA_Geneset-M38_13
Caption: Supplementary Data 1 [Gene Set Modules]Supplementary Data 1
Genes (14): ECPAS, SDF4, MACROH2A2, APBA3, LAT2, CD81, UBA1, WDR59, POTEF, TMEM218, NMRK1, PAICS, DUSP22, PRXL2C

Column: ncomms6283-s2.xlsx-DC_modules_GSEA_Geneset-M38_14
Caption: Supplementary Data 1 [Gene Set Modules]Supplementary Data 1
Genes (16): TMEM88, ERRFI1, NCR3LG1, MAP2K3, IFNGR2, NRIP3, KIF1B, KRT17, PHLDB1, INO80C, EGR1, CYB5D1, TNIP2, NFATC1, FEM1C, TPM4

Column: ncomms6283-s2.xlsx-DC_modules_GSEA_Geneset-M38_15
Caption: Supplementary Data 1 [Gene Set Modules]Supplementary Data 1
Genes (17): RAC2, SORBS3, SUCLG2, FAM111A, MZF1, PILRA, PRDX1, ERCC1, DCAF12, CD86, ATG16L2, COQ2, CBX7, ATM, TMBIM6, TSPAN4, RERE

Column: ncomms6283-s2.xlsx-DC_modules_GSEA_Geneset-M38_16
Caption: Supplementary Data 1 [Gene Set Modules]Supplementary Data 1
Genes (13): SMAD7, ACP1, SRP9, PICALM, PSMC1, NDEL1, FGR, PSMC4, UBE2D3, SRP19, IRF4, ZNF622, RSRC2

Column: ncomms6283-s2.xlsx-DC_modules_GSEA_Geneset-M38_17
Caption: Supplementary Data 1 [Gene Set Modules]Supplementary Data 1
Genes (14): RHOA, NDUFAB1, RBM33, SRSF6, ADAP1, LYAR, ST13, ASMTL, HNRNPA2B1, ARPC5, PIGY, TM2D1, HSPE1, LSP1

Column: ncomms6283-s2.xlsx-DC_modules_GSEA_Geneset-M38_18
Caption: Supplementary Data 1 [Gene Set Modules]Supplementary Data 1
Genes (11): MVP, TMEM41A, CCNG2, TPI1, CTC1, PDCD1LG2, TRAF5, MAP3K6, FLT3, LYST, UCP2

Column: ncomms6283-s2.xlsx-DC_modules_GSEA_Geneset-M39_1
Caption: Supplementary Data 1 [Gene Set Modules]Supplementary Data 1
Genes (262): COPG1, CUX1, DDX21, ZNF586, CDC26, OXSR1, UBXN4, SDF2, IFNAR2, MR1, PNRC2, ARRDC3, SRSF1, DUSP10, GTF2F2, ARF3, TOR1A, PSMA1, YIPF1, PTPRA, ATXN1L, DMAP1, SETDB1, PPP2CA, AGAP3, CYBC1, ZRANB2, RBM25, RPL7L1, AGO2, HLA-E, GPN2, MANBAL, PSME4, ARL6IP1, DDX59, MATR3, EIF6, XRCC5, GOLGA7, NOMO2, TIMM23, DPP9, TRIP12, ELF2, CEP192, MED10, GNPTAB, SNRNP70, GLRX3, RABGGTB, SMG5, EMG1, MRPL39, ATF4, MRPS10, ZBED5, CNIH4, STAT6, RNF114, DPM1, DHX15, MTOR, SCYL2, RAB11A, PCM1, ASNSD1, PRKCD, MLH1, TICAM2, PHACTR4, PCNX4, ZC3H11B, TINF2, UBQLN1, BMS1, PPP4R3B, CCNL1, DYRK1A, BRD7, AAR2, SEC61A1, PKM, SURF4, CCDC174, C6orf62, CLIP1, ZGPAT, TSPYL1, KANSL3, MAD2L1BP, MORF4L1, UBR4, MAP3K11, LARP7, ARK2N, EIF4H, STIP1, AP5M1, SMAD4, KPNA4, SP3, PSMB1, STX4, TFCP2, NUFIP2, NCOA3, HAPSTR1, MYH9, SLC35A2, KLHL9, SH3GLB1, NMD3, YIPF4, SEC31A, MED28, TXLNA, PRRC2C, DNAJA3, UBR2, COQ10B, TMEM101, AP3M1, NOAZFP, CD58, UBE3A, EIF3B, COPB1, MFAP1, CREBBP, RNF103, MMADHC, ENO1, HBP1, CHMP1A, RTN4, PHF5A, GAK, STX5, MAT2B, SLC31A2, MRPL16, MIS12, HACL1, ZEB2, TMEM248, NUP205, DUSP11, SHOC2, NGDN, PRKAG2, USO1, TFG, SREBF1, MRPS11, ARGLU1, WDFY1, HSPA8, F8A1, MRFAP1, RP9, MED25, EXOSC3, SRP54, ACTR1A, ATP2A2, ARFGAP3, USP39, ARCN1, CCNK, PPM1B, AP3D1, MED6, SCAF11, ZFAND2A, MITD1, MTPN, XPO6, HNRNPK, FNBP4, DYNC1H1, MAPRE1, PSMD14, STK10, ZNF830, STYXL1, FBXO8, SUGP1, GTF3C2, ADRM1, UQCRFS1, SRSF2, PWP1, ITPRIPL2, AKIRIN1, COP1, TRA2B, GLYR1, FBXO7, SLC15A3, EIF4G1, GOLPH3, MRPL50, MTMR3, SF3B4, TPR, SNRPG, IKBKB, LDHA, RAB10, ARPC1A, ATP1A1, NAT10, GCC1, MKRN2, MAPK6, UBE3C, NUMB, GOLGA5, ACTG1, ZW10, RNF4, RAF1, HLA-G, PPP2R3C, DENR, ACADVL, NOTCH1, CUL4A, LMO4, MTHFD2, PSMD6, MRPL17, NECAP2, G3BP2, DDX24, TMED9, MRPS5, SNRNP40, DDOST, CHTOP, COPE, UNK, AKAP17A, UBE2Q2, SMG1, BCCIP, METTL13, CANX, EIF4A3, NFIL3, HLA-A, TDG, ADAM8, MGAT2, MOB1A, RPUSD4, ATP6V1E1, TJAP1, KDM7A, INTS12, DDX5

Column: ncomms6283-s2.xlsx-DC_modules_GSEA_Geneset-M39_2
Caption: Supplementary Data 1 [Gene Set Modules]Supplementary Data 1
Genes (94): SF3B6, PARK7, AGPAT2, BAIAP2, CLPTM1L, NDUFA13, TUBA1B, BCL7C, NFIC, GPR137, LTAP1, TMEM126B, TUFM, PPIH, MGST1, PSMC3, EDF1, TRMT112, CAPNS1, CKS1B, EXOSC1, AK3, CMAS, COX6A1, NAA10, ADAM15, NDUFB3, UBQLN4, RPS19BP1, SCNM1, SNU13, CFL1, NPM3, TFDP1, RPL35, BIN1, TCEAL3, SDHC, VBP1, PAXX, PTMS, NSMF, FKBP4, CD37, RAB5C, ATOX1, SUPT5H, UQCR10, BOP1, DYNLRB1, PSMB6, DHX29, TUBA1C, ACAT1, RANBP1, TBCB, UQCRB, RBX1, RAB4B, GAS6, AXL, IGF2BP2, NBPF20, ABHD6, DGUOK, SNRPC, TPRKB, PFN1, BZW2, TBCA, JMJD8, SNAPIN, LTBR, TOMM22, DNPH1, CLTA, GPX4, UQCC2, DMAC2, ACTR10, ENSA, RAD23A, LSM3, NRBP2, LAGE3, HNRNPAB, CSF2RA, CETN2, VEZF1, TMEM258, AP1G2, NHP2, PGAP6, BTBD6

Column: ncomms6283-s2.xlsx-DC_modules_GSEA_Geneset-M39_3
Caption: Supplementary Data 1 [Gene Set Modules]Supplementary Data 1
Genes (71): DYNLRB1, ACO1, MT1H, CDKN2B, PPP1R18, FCAR, CRABP1, YPEL2, ELL, GADD45G, SNX10, AK8, A4GALT, PDGFRA, ADTRP, CD63, GGT5, RAB13, GGH, P4HA2, FKBP1A, RAI14, CYB5R3, PXYLP1, PGM3, NOTCH2, SERPINA1, H1-2, CLDN12, KLHL3, NOP10, ULK2, DYSF, CD82, AZIN1, MAP3K20, NBPF3, HAPLN3, PLA2G4B, SLC9B2, PANX2, MPRIP, PKD2, FMNL3, AMPD3, LAMC2, EIF4G2, GLIS3, F3, IL1RN, DPP4, SERINC2, RIOK3, CD48, KIF21B, TMEM132A, CAMTA1, MTMR11, MYO1B, PRDX4, WNT5A, HSP90AA1, AK2, RNF144A, OAF, BANP, H2BC5, TSC22D1, H2AC6, NBPF14, RASGRP1

Column: ncomms6283-s2.xlsx-DC_modules_GSEA_Geneset-M39_4
Caption: Supplementary Data 1 [Gene Set Modules]Supplementary Data 1
Genes (78): ARHGAP19, TMED4, CPNE1, SEC23B, COPZ1, PEX2, FXR1, THUMPD1, POFUT2, TMX1, CD84, TAF1C, ACTR1B, TP53INP1, TCEAL8, ETFA, YIPF6, RSRP1, FNTA, HNRNPH1, ZMAT2, ABTB1, BAG6, COX4I1, CIRBP, TAX1BP1, DECR1, CLDND1, SLC9D1, ING2, RNF13, YWHAB, TMEM41B, INTS10, NOP10, TMED7, KCTD20, INTS1, INTS3, COX7A2L, EBAG9, GNPAT, NUDT2, NIBAN2, TMCO1, TMBIM4, AGTPBP1, RALB, VAMP7, KTN1, ACADVL, ZCCHC17, ARAP1, STRAP, FEZ2, MAPK3, OSBPL2, ANAPC4, PNISR, DHPS, ACAD11, EIF3B, TMED2, UBXN6, NUMA1, CYFIP1, PPP6C, ERCC1, TM9SF2, EIF4EBP2, SDCBP, NREP, TMUB2, CAST, UXT, OGT, DMXL2, NCBP2

Column: ncomms6283-s2.xlsx-DC_modules_GSEA_Geneset-M39_5
Caption: Supplementary Data 1 [Gene Set Modules]Supplementary Data 1
Genes (47): SPTLC1, TNFSF15, FYTTD1, MINDY1, HNRNPU, SRPK2, SLC35E1, AHR, H2AC17, H3C14, HACD4, SSTR2, KLHL28, ALB, ZNF160, DCLRE1C, FKTN, APOC1, RAX2, ZNF223, TMEM106A, VPS41, NUBPL, STRIP2, PCDHB9, H4C1, TMEM107, ZNF577, H4C2, RBM39, RHBDL2, ARID4B, FCAR, ICA1L, ZNF483, TDRD1, SNAPC1, LLPH, FTL, ZNF93, FOXC1, DENR, EVI5, WDR74, GEM, CGB5, PTP4A2

Column: ncomms6283-s2.xlsx-DC_modules_GSEA_Geneset-M39_6
Caption: Supplementary Data 1 [Gene Set Modules]Supplementary Data 1
Genes (34): EEF1D, ENPP2, RPL27, RPS4X, RPL30, TMC6, HMG20B, MAP4K1, CD74, RPL3, RPS5, PPP1R21, RPSA, SLC67A1, NAP1L1, DAP, DNASE2, FGD2, ILF2, COX7B, TMEM176B, HNRNPAB, CST3, HLA-DRA, YBX1, RPL13, RPL27A, SERF2, RPL11, PRDX2, GAA, S100A6, LTV1, LRP5

Column: ncomms6283-s2.xlsx-DC_modules_GSEA_Geneset-M39_7
Caption: Supplementary Data 1 [Gene Set Modules]Supplementary Data 1
Genes (61): ARHGEF11, CAND1, SPATA13, IGFBP4, NADK, RHCG, CDC42EP5, GJA4, LATS2, SYTL4, MFSD12, GK5, FMNL2, DEFB1, TRIM28, CD300C, COL5A3, PDE4D, PCED1A, SYN1, RAB12, NR4A2, ACHE, TFDP1, OSM, PIP5K1C, GPRC5A, DYRK3, ENOSF1, ADARB1, ATP1B1, NHERF1, ITGB8, KIF3B, GNG4, D2HGDH, DLL1, TCF4, SEC22B, SMPDL3A, AGTRAP, ABHD17C, SYTL3, CSF3, PHF1, TIAM2, MAFF, RETREG1, KDM6A, NOD1, MEFV, TSPAN31, TAGLN2, TAMALIN, DUSP16, WSB1, NXF1, ELMO2, CD55, EZH2, CNOT4

Column: ncomms6283-s2.xlsx-DC_modules_GSEA_Geneset-M39_8
Caption: Supplementary Data 1 [Gene Set Modules]Supplementary Data 1
Genes (44): SLFN5, IGFBP6, PPTC7, CBX3, TNFRSF6B, PCED1B, ANXA2, RPS6KC1, JAK2, UBE2Z, FJX1, PLS3, BAALC, OCSTAMP, GRB10, LILRA5, ANKFY1, TTC39B, RND1, WTAP, FST, KCNN4, EHF, TMEM217, TLNRD1, PRSS23, RBM17, TNFRSF4, CNKSR3, ARL5B, CD276, CDCA4, DDX60L, XRN1, CSTF3, PSMA3, GMPPB, IL36G, MAP4K4, EXT1, LILRB2, FYCO1, PRELID1, MICALL1

Column: ncomms6283-s2.xlsx-DC_modules_GSEA_Geneset-M39_9
Caption: Supplementary Data 1 [Gene Set Modules]Supplementary Data 1
Genes (40): MSMO1, TSPAN13, ST8SIA4, KLF6, TIA1, PXYLP1, NBL1, NUAK2, PAF1, RO60, GSK3B, MRTFA, VOPP1, RAB23, YWHAQ, TBC1D4, BMAL1, PPP2CA, AGPS, CCDC24, PARP10, ARID3B, MUC1, IL32, CEP15, OSBPL9, APOBEC3H, CASZ1, AKIRIN1, ACAT2, RNF145, PTK2B, MRPS11, PEDS1-UBE2V1, MDK, PSMB7, LRRFIP2, YWHAZ, DPH5, PSMD10

Column: ncomms6283-s2.xlsx-DC_modules_GSEA_Geneset-M39_10
Caption: Supplementary Data 1 [Gene Set Modules]Supplementary Data 1
Genes (40): TIMM21, NOL11, BOLA3, CEBPG, EEIG2, C1orf174, MPHOSPH10, METTL22, SPCS3, FHL3, ROMO1, CLDN1, NXT1, YTHDF1, ZNF22, SH3TC1, IRF5, VDR, NOP2, NOP56, CD37, BMI1, LYSMD4, ZNF689, ITGA4, UBASH3B, TENT4B, MRPL40, P2RY6, RTN1, ATG101, FAAP100, GSE1, KCNMB1, LEMD3, CASP9, GNL3, ASGR2, SNRPA1, PPRC1

Column: ncomms6283-s2.xlsx-DC_modules_GSEA_Geneset-M39_11
Caption: Supplementary Data 1 [Gene Set Modules]Supplementary Data 1
Genes (22): ATP5MG, HSD17B12, COMMD8, NME1, HSP90AB1, SEC11C, CISD1, HINT1, CLEC2D, RPL6, XRCC6, COX7C, HSPD1, ATP5MF, RPL24, SNRPF, MGST3, SSBP1, EIF3A, COXFA4, RPS14, BTF3

Column: ncomms6283-s2.xlsx-DC_modules_GSEA_Geneset-M39_12
Caption: Supplementary Data 1 [Gene Set Modules]Supplementary Data 1
Genes (31): SLC4A7, URGCP, FOSL1, KLHL21, KDM6B, RAB24, B3GNT2, DUSP6, EEF1A1, TJP2, DDX3X, ARHGAP21, PATE2, FOSB, TRIM25, RNF19A, EIF1, CPEB2, NIPAL4, PLCXD1, RHOB, RBBP8, ZNF503, LCP2, KMO, VPS37B, TRIM26, STARD5, SYNE3, ZBTB43, ATF5

Column: ncomms6283-s2.xlsx-DC_modules_GSEA_Geneset-M39_14
Caption: Supplementary Data 1 [Gene Set Modules]Supplementary Data 1
Genes (26): AGTRAP, TYMP, ACP2, LRRC25, ADAMDEC1, RALGDS, IL10RB, NCF1, LILRB1, FCRLB, NR1H3, SLC11A1, VNN2, CD163L1, CEMIP, FCAR, APBB3, SIGLEC10, N4BP1, C3AR1, CLEC4D, CD163, SLC3A2, HK3, SEMA4A, SPP1

Column: ncomms6283-s2.xlsx-DC_modules_GSEA_Geneset-M39_15
Caption: Supplementary Data 1 [Gene Set Modules]Supplementary Data 1
Genes (24): CAPZB, WBP4, CCND2, RNF115, GALM, BRK1, IFRD1, FAM177A1, PLAAT3, IGSF3, SNN, MGLL, FSD1L, SLCO3A1, EAF2, OXTR, PLA1A, MYOF, SAR1A, CCNYL1, TRAF3IP3, RP2, ISOC1, CDC42

Column: ncomms6283-s2.xlsx-DC_modules_GSEA_Geneset-M39_16
Caption: Supplementary Data 1 [Gene Set Modules]Supplementary Data 1
Genes (15): MIF, FKBP1A, RPS15A, GAPDH, CIB1, CCNH, CMC2, ZNF185, TRIM38, RPS14, IL3RA, LGALS8, MAP1LC3B, TOMM40, HMGA1

Column: ncomms6283-s2.xlsx-DC_modules_GSEA_Geneset-M39_17
Caption: Supplementary Data 1 [Gene Set Modules]Supplementary Data 1
Genes (16): OSBPL1A, GPR141, JUP, UNC93B1, PARP10, NEXN, LGALS9B, SP110, NDUFA9, PHACTR2, ASAP2, SCARB2, CARD16, ST3GAL5, TRANK1, PSMB8

Column: ncomms6283-s2.xlsx-DC_modules_GSEA_Geneset-M39_18
Caption: Supplementary Data 1 [Gene Set Modules]Supplementary Data 1
Genes (16): LIMCH1, ST3GAL2, CNPY2, PSMB2, ASAP2, APPL2, TBC1D10A, DLGAP4, HNRNPM, CCZ1B, RAN, HSD11B1, RTL8C, PAICS, SLCO5A1, NETO2

Column: ncomms6283-s2.xlsx-DC_modules_GSEA_Geneset-M39_19
Caption: Supplementary Data 1 [Gene Set Modules]Supplementary Data 1
Genes (17): THBD, MAN1C1, LRRC8C, MAPK7, SULT1A3, GAS7, INPP1, DUSP14, FURIN, AATF, TNFRSF12A, SRSF7, DGLUCY, MN1, POLR3E, HACD3, GTF2E1

Column: ncomms6283-s2.xlsx-DC_modules_GSEA_Geneset-M40_1
Caption: Supplementary Data 1 [Gene Set Modules]Supplementary Data 1
Genes (151): ZMIZ2, ARAP1, CDC42, MACF1, MAD2L1BP, GGPS1, HLX, DHX15, SDHD, PPP1R21, YWHAG, POLG, SMNDC1, TRAPPC11, C3orf38, NOL6, POMP, ATP6V1E1, SLC35B1, SLC35E3, PPP4R1, STX6, TRAK1, CS, DDX17, DGKA, SNRPB, RECQL, EIF4A1, SELENOS, YIPF1, TNFRSF14, FYN, HNRNPUL1, FBH1, ASB3, OGFOD1, USP10, MLX, CLCN6, SLC25A46, MRPL20, ACTL6A, FH, CDKN1B, MBD6, LRRC47, DDX47, OGFRL1, PTPN12, C9orf72, JKAMP, PPCS, STAU1, MTIF2, PPP2CB, FAM120AOS, DDX23, HIKESHI, SLIRP, HNRNPD, TRIP4, GNB1, RSRP1, RAB3GAP1, CBFB, WDR45B, LGALS3, SKIC2, SLC35A5, FCMR, PCMTD1, NUP43, RTCA, HNRNPH2, MED19, NFATC2IP, TARS1, SAR1B, SULT1A3, PFKL, ITPR1, ARAF, KIF13B, ZFAND3, VPS8, PNISR, RFFL, RBM6, OS9, RHEB, EXOSC10, PRMT2, TM9SF3, SNRPB2, ATG9A, NSF, RCOR3, NIPA2, LYPLAL1, RPL36AL, SMUG1, PCNA, DERL2, WDR1, USP4, MMUT, MTPN, CDC42SE2, PPP2R3C, FASTKD4, DDX41, SNRNP27, STAMBP, CSNK2A1, ZFAND6, VPS37A, UBA3, ATXN3, SCO1, ARHGDIA, WSB1, RTN4, ENOPH1, NFX1, HDHD2, FRYL, MSH6, BRIX1, PRPSAP2, BMF, RAB2A, CSNK1A1, THYN1, EGLN2, STX5, PTGES3, FXR1, CHMP2A, NUP88, DAPK1, ZDHHC6, NUP133, USP16, PLIN3, TRIR, GNE, CFP, G3BP2, ATF4, DCTN6

Column: ncomms6283-s2.xlsx-DC_modules_GSEA_Geneset-M40_2
Caption: Supplementary Data 1 [Gene Set Modules]Supplementary Data 1
Genes (124): SNAPC4, LPAR2, GMPR2, HACL2, PAN2, FBXO34, PRRC1, CEP44, GNG10, P4HTM, LETMD1, CNIH1, ZNF331, PAAF1, LRRC37B, MID1IP1, TRAM1, CDK5RAP1, NSMCE1, PPP3R1, LHPP, MVB12A, SDCBP, METTL17, SIVA1, SAMM50, PINK1, RBM4B, STX2, COA5, MLEC, METTL23, PDIA6, IFNAR2, SUMF1, LMO4, KLHL24, KRTCAP2, ENKD1, TMEM219, ZNF266, EDEM2, LRRC28, PSD4, KDELR2, ARMC10, UQCRQ, MRPS7, PIGF, TMA7, ABCG1, ZNF25, STT3B, TRMT1, KPNA6, ITGB1, CRIPT, BRI3BP, CAPZB, LEPROT, SURF1, ECI2, SMIM19, PDGFC, VIM, TOP2B, DCTD, SP1, STUB1, ORMDL1, CCDC106, CDK10, CRELD1, HERC4, IP6K1, RB1CC1, DAD1, ATP5PF, CZIB, AGAP6, UBL3, CTBS, PEX5, MAPK9, VAMP3, ARSB, STK40, MYL6B, PABPC1, PTGR3, MRPL33, SSR4, ARSD, LCMT1, RNF167, OSTC, COX8A, ROMO1, MRI1, SCAND1, SLC35H1, CIAO2B, USF1, TMEM230, ARL5A, FAF1, SRP14, NPHP3, BTF3, DYNLRB1, PIGS, KAT8, UPK3BL1, COX6B1, CNPY3, CDC37, COX16, SLC35E1, ERGIC3, ZNF302, BBS2, DNAL4, DHRS1, PPP2R5A

Column: ncomms6283-s2.xlsx-DC_modules_GSEA_Geneset-M40_3
Caption: Supplementary Data 1 [Gene Set Modules]Supplementary Data 1
Genes (109): PPP1R2, MGAT2, TAF4, RAB3GAP2, ATG9A, SMARCB1, CORO7, NUP107, TMEM69, ZNF410, SERINC1, UBIAD1, LDHA, MBOAT7, FIP1L1, LONP1, EMC6, EXOSC6, INO80, SLU7, SLMAP, WDR48, GMEB2, PEX16, ATP1A1, USP38, RABEP1, AP3D1, RNF216, NUP93, DAP3, ZNF142, CCT7, ADRM1, GORASP2, PPP2R2D, MED8, ICOSLG, CDC23, KAT6A, DIP2B, WHR1, PHIP, E2F3, MRPS17, ISY1, ABCF1, SCYL1, SIGLEC9, TSSC4, IP6K1, MTERF3, ST8SIA4, NGDN, FADD, ARHGAP45, MTA2, FHIP2A, SRRT, UBE2K, ARHGAP31, CKS2, SON, SURF6, AGGF1, LRCH4, YTHDC1, WSB1, DNAJA4, TVP23B, NUP42, ARFGAP2, ZDHHC5, UBC, CHD4, SNX14, PSMC4, SPRYD3, FBXO11, DHX16, POLR2D, CBLL1, MTMR14, NIFK, FEN1, JMJD1C, CDC123, YTHDF2, USP9X, MAPK1IP1L, ZFR, IKZF1, PRKAG2, FBXO28, GLRX3, PTRH2, EIPR1, FBXO38, AMD1, FAHD1, PRKAA1, LYAR, TMEM127, SLC71A2, OTULIN, RBM4, BOD1, ARFGEF1, API5

Column: ncomms6283-s2.xlsx-DC_modules_GSEA_Geneset-M40_4
Caption: Supplementary Data 1 [Gene Set Modules]Supplementary Data 1
Genes (23): RPLP2, SHCBP1, TMSB4X, PSMD5, RPL9, H2BC3, TPT1, PRG2, UBA52, RPS10, ATP1B3, H4C12, NFKBIZ, FOXD4, H3C10, ATF4, CDKN1A, RPL11, TOMM7, LAIR1, FTL, TMEM69, RPS29

Column: ncomms6283-s2.xlsx-DC_modules_GSEA_Geneset-M40_5
Caption: Supplementary Data 1 [Gene Set Modules]Supplementary Data 1
Genes (20): DOP1B, NDUFAF7, MBTD1, CGB1, MSX1, LHB, LEP, RPL10L, KREMEN2, PPM1K, PLIN5, PRPF40A, MYO3B, ERN1, SIGLEC6, PLA2G2D, SLC5A8, UGP2, H2AC8, PTGR2

Column: ncomms6283-s2.xlsx-DC_modules_GSEA_Geneset-M40_6
Caption: Supplementary Data 1 [Gene Set Modules]Supplementary Data 1
Genes (21): NDUFA7, ADAMDEC1, SDSL, CYP27A1, SELENOM, KCNE5, DEPP1, S1PR1, LRG1, CYB561A3, XRCC6, MMP7, PIGX, OAT, DUSP22, NCCRP1, GNA12, BACC1, LBP, RARRES1, PNMA1

Column: ncomms6283-s2.xlsx-DC_modules_GSEA_Geneset-M40_8
Caption: Supplementary Data 1 [Gene Set Modules]Supplementary Data 1
Genes (17): PAPLN, ASCL2, S100A12, EGR2, TCEAL9, GSAP, SLAMF8, ODAD3, PID1, MAP1LC3C, CRISPLD2, MET, SEMA6B, ETV5, SLC2A5, COL23A1, MERTK

Column: ncomms6283-s2.xlsx-DC_modules_GSEA_Geneset-M40_9
Caption: Supplementary Data 1 [Gene Set Modules]Supplementary Data 1
Genes (20): OGFR, TRIB2, RASGRP3, GPR180, MASTL, IFNA7, CXorf38, RIPK1, FUT4, AMD1, NR4A3, OAS2, EXOSC9, SP140, PPP2R2A, FLOT1, AXL, SFT2D2, CCNYL1, GPR141

Column: ncomms6283-s2.xlsx-DC_modules_GSEA_Geneset-M40_10
Caption: Supplementary Data 1 [Gene Set Modules]Supplementary Data 1
Genes (14): PTTG1, ATP13A3, PDSS1, SDF4, IL19, DERL1, HEG1, MDFIC, IL21R, GCGR, PTP4A3, INSM2, FCHSD2, FPR1

Column: ncomms6283-s2.xlsx-DC_modules_GSEA_Geneset-M40_11
Caption: Supplementary Data 1 [Gene Set Modules]Supplementary Data 1
Genes (13): TLR2, SLC2A11, DSTN, INTS6, TPM4, URGCP, B4GALT1, AEN, CLIP2, RRAD, SLC38A6, GPR35, MYC

Column: ncomms6283-s2.xlsx-DC_modules_GSEA_Geneset-M40_12
Caption: Supplementary Data 1 [Gene Set Modules]Supplementary Data 1
Genes (12): LAG3, H3-3B, TLE5, DAPP1, IQCN, NAPA, TAGLN, TUBA1A, MYBPC3, RBCK1, SRGAP2, KARS1

Column: ncomms6283-s2.xlsx-DC_modules_GSEA_Geneset-M40_13
Caption: Supplementary Data 1 [Gene Set Modules]Supplementary Data 1
Genes (11): LTBP2, GAPDH, USB1, UBE2J1, CDK6, SOD2, NCS1, CBR3, TNFRSF18, ASNS, STEAP4
